Source: Rummagene, which extracts columns of genes from supplementary tables. Genes are given as human symbols even where the study used another organism, and not in the table's order.

Genes (816): S100A7 SVIL ZFHX3 CHST2 ECI2 RASSF5 SYNGR1 LAMC3 DIP2C ZNF559-ZNF177 CILP2 EBF3 MAFB MYCL LUM PRSS3 PACSIN1 HAPLN3 NCCRP1 APOL3 ITGB3 PTHLH PLEKHA6 LAT2 FAT2 APOC1 ADAMTSL5 CREB3L1 BGN SLC29A4 AQP3 A4GALT PNMA8B S100A7A PTGS1 THSD7A SLC34A2 TRAF3IP3 MUC1 NIBAN1 TSHZ2 SMTNL1 MEGF10 FAIM2 CSF2RB CNTN3 XAF1 EPHA4 DAGLA PIANP AKR1B15 SGPP2 ANKRD13B WNT7B NHLH1 FAM180A REEP6 TMEM117 ADGRG2 LAMB2 FOXP1 ERO1B COL9A2 MYADM NEURL1B LAMA4 NKX1-2 DNAJB1 TP53I11 NPAS2 ZPLD1 MEST GSDMC BCL2A1 KLF2 MTARC2 PBX1 COL4A2 GGT1 H2BC11 CRYBG3 NCAM2 NGFR ENO2 LAPTM5 GNB3 ADAMTS15 SHOX2 STING1 EBI3 CTSS PHLDA1 STEAP4 IRAK3 VIT OR2A7 CXCL10 ITPRID1 COL4A1 KRT73 NT5DC4 TBKBP1 HLA-DRB1 PNKD NPNT SELE MAP1B SPX EPPK1 CCN4 FAM124B FLI1 ZDHHC2 STAC CTAGE15 KCNN3 LGR5 KIAA0319 CXCL2 MMP10 SLC26A6 CDKN1A KCNK3 SEMA4D QARS1 RPS6KL1 NUP210 QPRT ARPIN PRSS1 SDK2 TMPRSS3 PTPRB HPGD PLAAT3 TAFA3 ITGA9 LEF1 ALX1 ANXA8 TNFAIP2 TNFRSF19 APOBEC3H MNS1 CXCL1 TJP3 OAS1 ZNF99 PHLDB2 LEMD1 SLITRK6 OBP2A MFAP2 CDC42EP3 GBGT1 CDKN2A ACP7 SPON2 PRR16 GLB1L MLC1 HPSE2 PM20D2 MFAP4 TLE5 GABRE GSTM1 NRROS GALNT13 MAP3K4 ITPRIP COL7A1 TP63 HAS3 COL8A2 H4C9 ELAVL2 BMP2 ANXA8L1 TBX1 KRT80 UCN2 TCN1 MTUS2 AQP6 KRT2 FSTL1 SLC9A2 CACNA1A RHOBTB3 ANKRD6 SLC45A4 SRGN HJURP ZNF439 IGFBP5 SLC15A2 NEBL DNM3 CASP1 DMTN GABBR2 RADX GSTM4 NLGN3 ROBO4 ZIC3 TICAM1 NMU PRR5L UMODL1 H4C8 CASP14 MMP1 MARK1 H2BC8 ST6GALNAC5 CYP24A1 CCNA1 KCNMB1 BEND7 PARP14 C1R TTC38 KRT17 INHBB SNX32 GALNT9 OTULINL FMO1 GLDN GADD45B ATAD3C ST6GALNAC2 TM4SF18 PLIN4 ASPDH TAFA4 SLC15A3 LY6D MAF SHANK2 A2ML1 FYB1 ANGPTL2 DEUP1 TFCP2L1 HEG1 S100A2 LRFN3 TMCO4 CSTB CEACAM1 C1orf226 ESPNL VSNL1 SULF1 LTB AGPAT2 MGAM2 IL12RB1 ECSIT DNAH11 BNC1 TFPI2 KCNK1 F11R HSH2D KCNC3 BCL2L14 DOCK5 S100A10 S100A11 LAMB4 AXL TUFT1 ARMCX4 BCL2 EPHA10 EREG OR2A4 SPIB HCAR1 DSG3 GBP4 MXRA5 IL6R SLC43A1 CYB5R2 ITM2C NAP1L3 C1orf21 PPP1R3C CRTC3 EPHB2 EFS NES SCD ERFE SPAG17 PTGER3 TNFRSF9 KCP SYBU RARRES1 IFI44 CRYL1 CEBPA ITGB2 IL10 ITGBL1 IL7 TIPE1 TENT5B DCDC1 FBXO27 ZDBF2 MT1E SOBP PDCD1LG2 GAS2 ATG16L1 MMP17 VCAM1 CXCL14 RDH5 ATP10A COL8A1 P3H3 COMTD1 BAIAP3 ADM DMXL2 RAD50 AOC3 PARP8 ESX1 SLC2A14 CRACD SP110 PELI2 PLAAT4 COMP ACSL1 PIK3R2 DLC1 LRP3 TOX2 USP2 SLC12A7 GABRA5 IQSEC3 RFTN1 PIK3R5 GNG2 CDKN2C NT5E SFN H2AC6 LGALS7B EGFL7 ANO7 GPRC5D NRP1 CCL19 WNT6 COL22A1 ERMN CECR2 PDK2 GOLGA8N SOX13 TGFB1 BOC COL28A1 AMY1B TLE2 CSF2RA MAP2 TSPAN11 MROH7 COL5A1 SYT1 ADAM28 CXCL12 IRX2 PLEKHA2 COL6A3 C8orf48 HOXB9 C12orf56 FSTL4 MOB3A SLC22A17 EBF4 SERPINA1 REEP2 LFNG STUM COL1A2 PGR ANKRD33B RAB43 KRT14 RBPMS KRT4 PRKCQ MBNL3 TSPAN5 MTMR7 ZNF704 FDCSP ADAP1 POGLUT2 FBXO17 ELOVL6 ISM1 RAC2 SNX31 EDNRA SERPING1 RYR2 CIBAR1 CRAT DENND3 FOS NECTIN4 GPT PDK4 HOMER3 IL4I1 ISL2 OSBPL6 FBN3 CXCL3 C1S CHST9 IGFBP3 CERCAM SAT1 TM4SF1 TRANK1 LAMP3 BEX3 GLP1R SPOCD1 GJA5 HCN4 TTLL11 ALPL SCRN1 PLXNA2 GPHN CDH7 NAV2 PDZRN3 FAM89A ECM1 PKIB WNT5A CLDN3 LRRC55 CRTAP AKR1C1 HEPHL1 LMX1B PIEZO2 TNS4 SLC23A3 ANTXR2 ELAPOR1 SGCD A2M VXN NOL4 PARP9 TSPAN8 GPSM1 GRIN2B APOE LTBP2 STAT5A CPNE8 CKMT1A ADAMTS10 STAG3 BICDL1 OASL MEDAG GPR55 LIMA1 LGALS7 WNT4 KCNQ3 SLCO1A2 BMP5 PDGFA PAX3 SFMBT1 NEO1 HAUS7 PANX2 SNCA FAM178B NCALD GLI2 SEC14L5 DOCK11 ATP8B4 EPS8L2 KIF25 CUEDC1 FBLN7 ZFR2 TMOD1 GJB3 CXorf65 PKP1 DKK1 GJB6 WIPF1 S100B ATXN1 TMEM71 SKIC2 GULP1 DCSTAMP ADAMTS4 ZNF853 MTUS1 EPHX3 DDX60L MYH14 DIRAS1 UBA7 TFEB PRKD1 MATN4 SMCO4 AARD TSPAN15 PCDHB9 SULT1E1 IL17REL BRSK2 FBN2 MLLT3 GIMAP2 ELMO1 SESN1 SHISA3 SPOCK2 CEL BNC2 FAM181B DPP10 ABCA13 CACNA2D1 PTPRZ1 SCGB2A1 RAMP1 CLMP CCNG1 H2BC21 RGPD2 IL2RG ARHGEF5 LOC102724334 TMEM200C MILR1 ECM2 ITLN2 LINGO3 HAND2 EGFLAM DAPP1 HOXA1 APC2 NRTN SLC38A3 TCEAL3 ADAM8 AVPI1 STOX2 LZTS1 H4C15 NTN1 C11orf16 PNMA6A ARHGAP45 HOXB7 B4GALNT1 CBFA2T3 ENPP6 UNC5C ITGA7 RETREG1 SGSM1 INA TCIM PLXND1 BCAN PXDNL ARL10 KRT79 TMEM63A PTK6 POSTN LRRN1 NRIP3 HERC6 CD109 MEIS3 MMP8 IFI16 BICC1 NPTXR KALRN EMP2 PAX6 GNG7 ZNF433 ARHGAP30 SLC36A4 SP140L HAUS4 UNC5B WIPF3 CXCL5 SEC23A SLCO5A1 PLXNA4 ADAMTS7 DYNC1I1 KRT75 TRPA1 NFATC4 LGI2 FOXP2 GJB2 TRIM43 VWA2 DDN HERC5 GRM4 TTC39A SBSN NALF1 UGT2B7 FBLN2 CD69 ARHGAP4 NOXA1 ATP2A3 MASP2 CDH17 HMOX1 L1CAM TNFSF9 STYK1 H3C6 TMEM163 LPXN MFGE8 C7 LAMA3 SCRG1 PHYH MGLL ARMH1 H1-0 PDGFRL PLEKHA7 AQP2 CGN H2BC12L PRG2 KANK4 TRIM29 GPR26 VSTM5 SERPINA3 ACSBG1 TNNT1 CYP2S1 TGFA TAPT1 H2BC12 CYP27A1 LTBP4 CLDN10 SLC1A4 USP40 EGF SLC26A9 RNF152 CPVL BRINP2 HECW2 TMEM116 UBE2L6 TK2 IFITM3 SRPK3 STAR H1-2 JAKMIP3 EYA1 DUSP14 KISS1 G0S2 NALCN SCCPDH FUT9 SORBS2 TRIM55 MISP SFTPD JAK3 SLC8A2 SATB2 PRSS12 TMEM38A FETUB XG CDH2 RTP4 KRT72 ATP13A5 H2BC5 DMRTA2 LHFPL5 ARHGEF16 GAL GPR137B ODAM ALDH5A1 FOXD3 CCL5 GRAMD2A SEMA3A SESN3 RASGRF1 SORCS1 EEPD1 PGGHG FYN DPYSL3 ACADSB ARRDC5 PLEKHG4B TMEM88 SEMA3D OLFML2A APOL1 PDE1C FAM167A TWSG1 ARRDC3 EYA4 FRMD4B PCLO ARHGAP23 TMEM26 SLC6A14 CDH19 IQGAP2 IL17D PREX1 FAM222A EPHA7 DMKN SNAI2 RASSF10 SLCO4A1 MXRA7 IDH1 PRR4 SEC14L4 MSC SMIM22 SAMD9L MVB12B SIPA1L2 ADH6 C2CD4D BIK CARD16 LOXL1 GMPR ABCA4 S100A4 PID1 TRABD2A CIB2 CPNE7 SLC16A3 PLEKHG4 PLCH2 WT1 OPRD1 PLAGL1 AQP5 NFATC1 ERC2 ARHGDIB CPA4 CTSL GBP1 LHFPL7 CPLX1 LYPD1 DYSF CD99 ISL1 FGD1
Column: 41598_2021_81085_MOESM1_ESM.xlsx-Table_S3A-Unnamed_1
Caption: immediately implanted orthotopically in the mammary fat pad of immunodeficient mice (see Supplementary Table **S1**)  Supplementary Information 1

Genes (472): SLC45A4 RBPMS NALCN CTAGE15 ABCA4 LTBP4 MISP IL10 IDH1 TSPAN8 OLFML2A TK2 MFAP4 NGFR SPIB SLC16A3 PIK3R2 ZIC3 FBXO17 HPSE2 TENT5B KRT17 SEC14L4 XG C1R FGD1 CYP24A1 ARPIN FMO1 SLC38A3 USP40 HERC5 DYNC1I1 BOC MYADM SLCO4A1 IL4I1 SLCO1A2 MAFB TIPE1 NRROS MEGF10 TMEM116 GLP1R PBX1 H2BC21 RDH5 PKIB REEP6 TMEM117 H2BC12L SLC1A4 SLC12A7 SATB2 WNT4 POSTN ESPNL OSBPL6 BGN APOL3 INA BCL2A1 LOXL1 EPHX3 PPP1R3C POGLUT2 TRANK1 TGFA TMOD1 FOXP2 SESN1 ARHGAP30 TUFT1 AGPAT2 ESX1 TBX1 PTGS1 TFCP2L1 CDH17 SAMD9L CXCL10 ZNF704 S100A10 NFATC4 LRP3 STOX2 TNFAIP2 PXDNL AQP3 FOXP1 PARP8 SHANK2 IL17D UBA7 PLEKHG4 AQP6 TBKBP1 NOXA1 PTGER3 MVB12B COMTD1 PRSS12 FBN2 BCL2 LAMB2 ENPP6 TSPAN5 IFI16 IL17REL REEP2 PANX2 FOS PLAAT4 EBF4 BEX3 ST6GALNAC5 FYB1 CTSL FAM222A STAC ERO1B H4C8 MEST TRIM29 RFTN1 AKR1C1 ARHGEF16 SPX RPS6KL1 IL12RB1 H2BC11 ANKRD6 EMP2 MSC VCAM1 CIBAR1 CXCL1 ARHGDIB DIRAS1 LGR5 TNS4 NPTXR CDKN2A PHLDB2 SHOX2 HOMER3 FAM89A EREG GLDN PARP9 H3C6 PRR16 SFN PLEKHA2 SRPK3 DNAJB1 MXRA7 COL7A1 LGI2 ATG16L1 ACP7 CPA4 SVIL CSF2RB PGGHG EPS8L2 APOC1 MTARC2 FAM178B GSTM4 MILR1 BMP5 STAT5A VXN TMEM88 ZNF439 COL8A2 CLMP A4GALT SLC15A3 TSPAN11 COL4A1 H4C15 TRAF3IP3 GPT TLE5 ARMH1 GPR55 APOL1 ACSL1 GABRE EEPD1 GADD45B BRSK2 P3H3 KCNMB1 ERMN GMPR ECSIT CCNA1 C7 ST6GALNAC2 PID1 GABBR2 COL9A2 TWSG1 GRAMD2A TICAM1 CPNE7 RASGRF1 H1-2 PRSS3 THSD7A NCCRP1 GPR137B EFS SRGN ATXN1 JAKMIP3 FBLN2 SHISA3 LTB TAFA3 ADGRG2 H2BC5 EBF3 TFPI2 NOL4 CDC42EP3 NMU GAL TMEM163 AARD TCEAL3 NRP1 ENO2 CXCL2 LAMA3 SELE GBP1 PCDHB9 ISM1 MBNL3 CRYBG3 GJB6 PTHLH SNAI2 SLC43A1 SAT1 BMP2 SLC34A2 TMEM200C INHBB TM4SF1 LRRN1 CDKN2C NES ITGA9 TM4SF18 CXCL3 H2AC6 S100A2 CXCL14 VIT ALX1 ZDHHC2 TMCO4 KRT14 GSDMC TSHZ2 ANO7 MUC1 GPSM1 ITM2C EGF GIMAP2 KRT2 CIB2 MNS1 GOLGA8N TP63 LAMA4 HERC6 FAT2 OTULINL PDCD1LG2 MOB3A PARP14 HAUS7 NUP210 IQSEC3 S100A4 AVPI1 CD99 LFNG HAUS4 LAPTM5 PDK4 DDN APOE PDGFA DAPP1 TRIM55 SYNGR1 LTBP2 USP2 H2BC8 GPHN HAND2 ARRDC3 RASSF5 IL6R SIPA1L2 BICC1 GABRA5 PHYH LUM HJURP TTC39A GULP1 STAG3 CCNG1 SLC36A4 PDZRN3 KCP MGAM2 CASP1 KCNK3 SLC26A6 XAF1 IGFBP3 TMEM63A NEBL RAD50 DDX60L VSNL1 SYT1 TGFB1 NAV2 IRX2 WNT7B HEG1 GNB3 MLC1 F11R SBSN DENND3 MFGE8 ZNF433 MARK1 ZFR2 PTPRZ1 TLE2 BICDL1 STYK1 DIP2C CD69 CASP14 NTN1 JAK3 MLLT3 HMOX1 QARS1 S100A7 CYP2S1 SLITRK6 LY6D SFMBT1 QPRT BCAN PRKCQ EPHA10 MEIS3 ANTXR2 MFAP2 ERFE GSTM1 LGALS7B TJP3 HAPLN3 H2BC12 SPOCK2 PCLO PDK2 ADAP1 AQP5 RASSF10 CRYL1 KCNQ3 ACADSB ACSBG1 GBP4 NPNT GJB2 PM20D2 VSTM5 KCNK1 ITGB3 A2ML1 KRT75 ANKRD33B SESN3 ITGB2 SPON2 SEC23A ADM LOC102724334 C1orf21 ADAMTS7 TMEM71 DMKN PRSS1 EGFLAM TNFSF9 TTC38 CDKN1A GGT1 TMEM38A SLCO5A1 ITPRIP SORBS2 ATP10A UBE2L6 COL1A2 RHOBTB3 COL4A2 SCGB2A1 STEAP4 ITGA7 DMXL2 TMEM26 SLC2A14 HAS3 RARRES1 PLEKHG4B MROH7 HOXA1 CXCL12 CUEDC1 PTK6 IGFBP5 ELOVL6 SCRN1 RTP4 ELAVL2 TFEB SLC9A2 VWA2 WT1 NAP1L3 EYA1 PKP1 ECI2 ARHGAP45 MTUS1 B4GALNT1 DMTN IL7 NRIP3 PRKD1 CXCL5 CHST2 PLAGL1 NECTIN4 C1S RAC2 COMP FAM180A L1CAM LGALS7 TAPT1 GPRC5D
Column: 41598_2021_81085_MOESM1_ESM.xlsx-Table_S3B-Unnamed_1
Caption: immediately implanted orthotopically in the mammary fat pad of immunodeficient mice (see Supplementary Table **S1**)  Supplementary Information 1

Paper: PMC7810859
